Paper: PMC11557070
Gene lists read by software from the paper's tables and supplementary files (Rummagene). Names were converted to human gene symbols, whatever the organism studied; row order is not kept.

Column: medi-103-e40441.nxml-Table_2-No
Genes (8): KRT1 KRT10 KRT14 KRT3 KRT4 KRT5 KRT7 KRT9
